Paper: PMC7414652
Gene lists read by software from the paper's tables and supplementary files (Rummagene). Names were converted to human gene symbols, whatever the organism studied; row order is not kept.

Column: 13075_2020_Article_2276.nxml--Locus
Caption: showed certain evidence of association (p value < 0.05) in Thai population, such as rs112**3**  List of known SLE susceptible SNPs in Thai SLE patientsFCGR2BTNFSF4ATP6V1G3,LOC100506023NCF2RASGRP3DGUOK-AS1IFIH1MYNNIL12ABANK1TERTTNIP1PTTG1; MIR146APRDM1; ATG5TNFAIP3UHRF1BP1KCP; IRF5IRF5; TNPO3C7orf72; IKZF1WDFY4ARID5BETS1PDHXATG16L2SLC15A4GPR19PLD4ITGAMZFP90UBE2L3HIC2; TMEM191C
Genes (23): PLD4 BANK1 TNIP1 ETS1 FCGR2B GPR19 PDHX ZFP90 TERT IL12A IFIH1 BLTP3A SLC15A4 ITGAM TNFSF4 RASGRP3 TNFAIP3 ATG16L2 MYNN NCF2 WDFY4 UBE2L3 ARID5B

Column: 13075_2020_2276_MOESM2_ESM.xlsx-Sheet1-Unnamed_7; 13075_2020_2276_MOESM3_ESM.xlsx-Variants_10E-5-Unnamed_4
Caption: from the GWAS catalogue (https://www.ebi.ac.uk/gwas/) and previous review articles [23]. Of these loci, the HLA-DQA**1**  Additional file 2. Supplementary Table 1: List of significant variants at individual locus from meta-analysis (p-value < 5E-5)
Genes (72): SMG7 ACOT8 DNM3 PSORS1C1 BLK PSMB9 CXCR5 SLC15A4 SMPD3 MELTF ZNF804B R3HCC1 MCCD1 TRIM40 GABRR2 ITGAM ANKRD13C RIPOR2 KCNS3 HLA-DRA BACE2 FBN2 CCDC136 HLA-DQA2 HLA-DMB OPN1SW TRIM31 CLDN10 CALU GLIS3 TERT PSMB8 CCDC149 GPSM3 OR51E1 WFDC8 STAT4 STIM1 CYP24A1 TSBP1 CDH3 HLA-DPB1 LRP1B HLA-DRB1 COL19A1 ATP6V1B1 TRIM15 LST1 HLA-DQA1 RASGRP3 HLA-DQB2 KCNN4 GPR19 HLA-DQB3 TBC1D5 TAP2 NOTCH4 CCDC88C DGKG ENTREP2 TBC1D23 HLA-DQB1 TUBB6 HLA-DMA MYO5C CDH13 SFTA2 TNPO3 HLA-DPA1 VSIG10 CELSR1 HLA-DOB
